Paper: PMC12772120
Source: Rummagene, which extracts columns of genes from supplementary tables. Genes are given as human symbols even where the study used another organism, and not in the table's order.

Column: pr5c00686_si_001.pdf-2-Protein; pr5c00686_si_001.pdf-2-Ensembl_v_109
Genes (5): CROCC, NPHP4, AGR3, DNAH9, FOXJ1

Column: pr5c00686_si_002.xlsx-Antibody_information-Unnamed_0; pr5c00686_si_002.xlsx-Antibody_information-Unnamed_1; pr5c00686_si_003.xlsx-Supplementary_Table_4-Unnamed_0; pr5c00686_si_004.xlsx-Image_analysis_result_cluster-Unnamed_0
Genes (187): SLC27A2, NEK5, CFAP70, GAS2L2, CFAP300, CROCC2, CFAP251, DYDC2, SLC9C2, CFAP73, TCTN2, TP73, CLXN, PCM1, KCNB1, MUC16, SAMD15, RIIAD1, SLC23A1, DNAI7, SNTN, CCDC39, RTN1, ALOX15, CCDC40, CDKN2A, TTC21B, DYNLT4, RSPH9, TMEM132A, HDLBP, DNAH7, WRAP53, STING1, LRRC73, KATNIP, GALT, PPM1G, CCDC181, CPM, CFAP100, TCTN3, SLC34A2, B9D2, CIBAR2, SAXO4, CYB5R1, IFT81, GALNS, ENO4, DNALI1, TUBB4B, CTSB, QPRT, SOX17, LCA5, CARS1, TPPP3, RIMS2, CFAP53, IFT56, HYDIN, IK, C1orf87, DCDC2, CFAP298, PDHB, HMGN3, SPAG8, CDS1, RBP1, PEX12, SIX1, AK8, ERICH5, MPZ, SPEF2, ODAD4, DNAAF8, ASRGL1, GOLM1, CIMIP5, PLAC8, SUGCT, AMACR, SDR16C5, RUNX1, ANO2, CC2D2A, SPAG17, CAPSL, MS4A8, PODXL, CCDC170, MAP1A, DNAH6, ENKUR, SGMS2, ARMC2, TEKT4, SCGB2A1, CADM1, STK36, LRRC45, DPCD, DNAI2, CFAP276, LY75, ARMC3, TMEM231, TMX4, CIBAR1, COL6A2, HSPBP1, DNAH2, NQO1, HMGB2, VILL, MRPS7, COXFA4L3, LRRC46, NPHP1, NME5, PRDX5, SAMHD1, CMPK2, CFAP184, LDLRAD1, TTLL6, AHNAK2, ACAA1, PTAFR, FDXR, KYNU, MAOA, DBT, CFAP54, CFAP96, OVGP1, C7orf57, STOML3, NME9, CAT, CDHR4, RUVBL1, MAP1B, PTH1R, ODF2, DLEC1, CABCOCO1, DNAI3, MDM2, CFAP45, JMJD6, MCM7, OGFR, SAXO2, CATIP, LRRC23, CFAP157, DNAI1, PLLP, C6orf132, KIAA2012, RFX2, GORASP1, CFAP57, EFCAB7, CFAP52, B9D1, LZTFL1, DNAJB13, PPT1, SMC5, DNAH10, SPAG6, DPYSL2, CCNL2, IFT140, CFAP74, CDHR3, MKS1, AK9, CIMIP1, AK7, CLIC6, PROM1

Column: pr5c00686_si_003.xlsx-Supplementary_Table_4-Unnamed_3
Genes (7): CFAP96, CIMIP1, CIMIP5, CFAP184, COXFA4L3, IFT56, SAXO4
